Paper: PMC10140024
Gene lists read by software from the paper's tables and supplementary files (Rummagene). Names were converted to human gene symbols, whatever the organism studied; row order is not kept.

Column: 41598_2023_34138_MOESM1_ESM.docx-2-Proteins
Caption: examined. Detailed characteristics of participants by age and sex are presented in Supplementary Materials—Table **S1**  Supplementary Information
Genes (17): C5, CCL1, CCL2, CCL3, CCL4, CCL5, CXCL1, CXCL10, CXCL11, CXCL2, CXCL9, IL17A, IL2, IL6, MMP8, PGLYRP1, TLR2
